Paper: PMC11070630
Source: Rummagene, which extracts columns of genes from supplementary tables. Genes are given as human symbols even where the study used another organism, and not in the table's order.

Column: mmc1.pdf-0-Gene; mmc3.pdf-6-Gene
Genes (5): CHRND, GAA, HNRNPDL, MUSK, SPEG
